Paper: PMC12341049
Source: Rummagene, which extracts columns of genes from supplementary tables. Genes are given as human symbols even where the study used another organism, and not in the table's order.

Column: KGMI_A_2542384_SM6899.xlsx-834_DEGs-Significantly_different_genes_in_the_Microarray_datasets
Genes (834): AARS2 ABCA8 ABCF1 ABCG8 ABR ACBD4 ACBD6 ACCS ACOX2 ACOX3 ACP6 ACSS2 ACTR1B ADAM20 ADAM22 ADCY1 ADIPOR1 ADORA1 ADORA2A ADRA1B AEBP1 AFF1 AGAP2 AGMAT AK9 AKNAD1 ALDH6A1 ALOX15B ALPK3 AMELY AMN ANAPC16 ANAPC5 ANGEL1 ANKRD22 ANKRD23 ANKRD26 ANKRD33 ANKRD35 ANXA3 AP3S1 AP4S1 AP5M1 APOBEC3D APOE APP ARHGAP32 ARHGEF16 ARHGEF9 ARL14 ARRDC4 ASAH1 ASMTL ATAT1 ATF2 ATF7 ATF7IP2 ATP1B3 ATP6V0A4 AUP1 B2M BACE2 BAG2 BCL6 BDP1 BEND5 BEND7 BHLHE22 BOLA1 BSDC1 BSN BTN3A1 BTN3A2 C15orf40 C17orf58 C19orf18 C1QB C1QC C21orf58 C2orf69 C3 C3orf38 C9orf50 CA10 CACNA1D CACNA1E CACNG3 CALB2 CALM1 CALML6 CALR3 CAPRIN2 CAPZA1 CARD18 CARTPT CATSPER4 CBS CC2D1A CCDC126 CCDC54 CCDC81 CCDC90B CCL20 CCNG2 CCP110 CCR7 CD302 CD36 CD72 CD80 CDK15 CDK9 CDKN1B CDKN2C CDX4 CDYL2 CEACAM4 CEP95 CEP97 CER1 CGB1 CHIC2 CHLSN CHMP3 CHRDL1 CHRM2 CHRNA9 CHST3 CIRBP CKMT2 CLCA2 CLDN9 CLIP4 CNBD2 CNEP1R1 CNOT8 CNPY4 CNTN3 CNTNAP1 COL2A1 COL4A5 CORO2A COX6A2 COXFA4 CPA4 CPEB3 CPNE8 CPSF1 CPT1C CR2 CRACR2A CRADD CRAMP1 CREM CRISPLD2 CRYGC CSMD3 CSNK1G3 CSRNP3 CSTF1 CTBP2 CTNND2 CTSC CTSF CTSS CUTA CX3CL1 CXCL5 CYB5R4 CYP19A1 CYP2C8 CYP4F8 DAP3 DBNDD1 DCAF16 DCAKD DDB1 DDIAS DDOST DDR1 DDX10 DDX19A DDX51 DEGS2 DENND2D DERL1 DFFA DHFR DHRS9 DHX37 DIO2 DIS3L2 DMD DNAJC18 DNAJC30 DNAJC4 DOCK5 DPH3 DPP8 DPPA5 DSC2 DUSP10 DUSP11 DUSP16 DUSP21 DUSP23 DYNC1H1 DYNC1LI1 E2F3 EFHB EFL1 EFNA1 EGLN1 EID2 EIF3B ELAVL2 ELMO1 ELOVL4 ELP2 ENO2 ENTPD1 EPC2 EPHA4 EPHA5 EPN3 EPS8 ERCC3 ERCC4 ERLIN1 ERN1 ERRFI1 ETNPPL EXD3 EXOC8 FAAP20 FAIM FAM107B FAM120C FAM124B FAM13B FAM177A1 FAM187B FAM199X FAM222B FAM47B FAM50B FAM91A1 FANCD2 FAR2 FAT1 FBXL16 FBXL8 FGF12 FGF3 FGF8 FGF9 FIBCD1 FMR1NB FRAT1 FRAT2 FRK FTCD FXYD7 GALK1 GALNS GAS1 GAS2L3 GBA3 GEMIN4 GIGYF2 GIMAP5 GINS4 GIT2 GJC1 GLIPR1L2 GLT8D2 GNAI3 GNB2 GNG5 GOLGA1 GPC1 GPR139 GPX2 GPX5 GRIK2 GRK1 GRPEL1 GSKIP GTPBP10 HAGHL HAS3 HBS1L HCCS HDAC5 HDLBP HHEX HIPK4 HK2 HLA-C HLCS HLX HMBOX1 HMCN1 HNRNPH1 HNRNPK HOOK2 HORMAD1 HOXA3 HOXD13 HS1BP3 HS6ST1 HSFY1 HSPA6 HSPB2 HSPB9 HTN3 IFNL1 IFRD2 IGF2R IGFL1 IL1R2 IL1RN IL23A IL3 IL7R IMPDH2 INO80 INPP5F INTS7 IP6K2 IQCC IQGAP1 IRAK2 IRF9 ITGA7 ITGA8 ITGB8 ITLN1 KAT2A KAT6B KATNBL1 KCNA6 KCNK1 KCNK10 KCNMB1 KCTD20 KDELR3 KDM1A KDSR KIAA0825 KIAA1191 KLC4 KLF17 KLF3 KLHL11 KLHL4 KLRC2 KMT2D KPNA2 KPTN KRT15 KRT83 KRTAP19-1 KRTAP20-1 L3MBTL3 LACC1 LACTB LAMA4 LAMA5 LAMB3 LAMTOR5 LAP3 LAPTM4A LARGE1 LARGE2 LBR LCAT LCP1 LEPROTL1 LGALS13 LGI2 LIAS LINGO1 LIX1L LMNB1 LMO2 LMOD1 LPAR6 LPGAT1 LRCH1 LRIF1 LRIG2 LRPPRC LRRC45 LRRC46 LSM14B LSM2 LSMEM1 LY75 LYPD6 LYPLAL1 LYRM4 LYZL2 MAD1L1 MAEL MAGEC2 MAN1A1 MAP4K3 MAPK1 MAPK14 MAPRE3 MARVELD1 MAS1L MASP1 MAT2B MATN3 MBL2 MC4R MCL1 MCTP2 MDC1 MECR MED11 MED24 MED29 MED8 MEDAG MICU3 MLH3 MLLT1 MOB1A MORN3 MOSPD2 MPND MRPL18 MRPL30 MRPL44 MRPS14 MS4A6A MTFR1L MTNR1A MYEF2 NAA40 NACC2 NAP1L2 NBEA NDRG2 NDUFB3 NDUFB4 NEFH NFYA NIPSNAP3B NISCH NLRC5 NLRP7 NMD3 NOL9 NOMO1 NOMO2 NOTUM NPEPL1 NPTN NRG3 NTN3 NTSR2 NUDT16 NUMA1 NUP50 NWD1 NYAP1 OMP ONECUT2 OPN4 OR10J1 OR10R2 OR1A2 OR2A14 OR2G3 OR4D5 OR51A7 OR51S1 OR7G1 OR8G5 ORC2 OSTN OTOA OTOS OVCA2 OVCH1 OVGP1 P2RX7 P2RY14 PAFAH1B2 PAGE5 PALLD PANK4 PAQR4 PARN PARP6 PARP8 PARP9 PATL1 PAX9 PCDH10 PCDHB2 PCDHGC5 PCID2 PCNT PCSK1N PCTP PDCD7 PDE6A PDPN PDX1 PELO PEX5 PGLYRP4 PGM2 PHF20 PHLDA2 PHTF1 PICALM PIGB PITPNC1 PLA1A PLCD1 PLCL2 PLIN3 PLPPR3 PLXDC1 POGZ POLN POLR3C POLRMT PPM1A PPP1R36 PPP1R3D PPP2R1B PPP3R2 PPP4R1 PPRC1 PRDM10 PRDM12 PRKACB PRKAR2B PRKCH PRKX PRM3 PRMT3 PRSS16 PRSS8 PSG6 PSMC4 PSMG3 PTCD3 PTGES PTPDC1 PTPN21 PTPN3 PTPRJ PTX3 PWP2 PXN PYGL R3HDM2 RAB29 RAB33B RAB37 RAB43 RABEP2 RABGAP1 RABGGTA RAD23A RAI2 RALB RANBP10 RAP2B RARRES2 RASA3 RBFA RBM12B RBM18 RBM19 RBM47 RBM7 RCC2 RCN3 RCSD1 RDH16 RELL2 REPIN1 REPS2 RFX6 RGS11 RGS19 RHOH RMP64 RNASEL RNF112 RNF175 RNFT1 ROBO2 RORA RPGRIP1L RPL13 RPRD1B RPS23 RPUSD2 RSF1 RTP4 RUVBL2 S100A6 SAMTOR SAP30L SC5D SCAMP4 SCAMP5 SCAND1 SCARB2 SCGB1A1 SCIN SCRN2 SEC16B SECISBP2 SEL1L SEMA3C SERGEF SERPINI2 SEZ6 SF3B4 SGK2 SH3GLB1 SHC1 SHTN1 SIRPG SIX3 SLA2 SLC12A6 SLC14A1 SLC16A2 SLC17A2 SLC25A26 SLC25A38 SLC25A40 SLC2A4 SLC30A1 SLC35A5 SLC37A3 SLC38A2 SLC40A1 SLC5A12 SLC5A7 SLC67A2 SLC6A12 SLC71A2 SLF1 SLFN12 SLIT1 SLX1B SMARCC1 SMARCD3 SMR3B SMUG1 SMYD1 SMYD5 SNAP23 SNAP29 SNX13 SNX29 SOS2 SOSTDC1 SOX15 SOX2 SOX7 SOX9 SP1 SP7 SPAST SPATC1 SPCS3 SPHK1 SPI1 SPIN1 SPINT2 SPRY2 SPTBN5 SPTLC3 SRFBP1 SRPK2 SSMEM1 SSUH2 ST3GAL1 ST8SIA4 STK24 STK3 STX1A STX3 SUPT5H SUPV3L1 SWSAP1 SYP SYT6 TACR2 TANK TAP1 TARBP1 TAS2R4 TAT TBCD TBX6 TCAF1 TCAF2 TCF4 TDP2 TDRD7 TERF1 TEX29 TGFB2 TGM5 THAP7 THBS1 TIFA TIMM17B TINF2 TM4SF19 TM7SF3 TMEFF1 TMEM143 TMEM165 TMEM186 TMEM196 TMEM31 TMX2 TNFRSF10A TNFSF11 TNFSF13B TNFSF8 TNFSF9 TNRC6A TNS2 TOE1 TOP2B TOR1A TP53INP1 TPR TRAF3IP3 TRAPPC13 TRIM50 TRIM65 TRIM7 TRIML2 TRPM5 TRPM6 TRPS1 TRPT1 TRPV5 TRRAP TSHZ3 TSNAXIP1 TSPAN12 TSPAN16 TSPAN31 TSSK3 TSSK6 TTC17 TTC8 TTF1 TTLL11 TUBA1A TUBB4A TYW1 UBE2G1 UBE2H UBE2O UBE2W ULBP1 ULBP2 UMPS USB1 USH1C USP29 USP3 USP7 UTS2R VAMP5 VDAC2 VEGFB VEZT VPS9D1 VSTM2L WDFY3 WDR11 WDR35 WDR47 WDR59 WDR74 WLS WNT16 YIPF4 ZBTB4 ZBTB40 ZBTB9 ZC3H13 ZC3HAV1L ZCCHC2 ZFAND6 ZFHX2 ZHX2 ZIC4 ZMYM3 ZNF10 ZNF174 ZNF182 ZNF200 ZNF212 ZNF221 ZNF319 ZNF331 ZNF41 ZNF415 ZNF493 ZNF497 ZNF500 ZNF571 ZNF577 ZNF583 ZNF589 ZNF596 ZNF638 ZNF660 ZNF700 ZNF827 ZSCAN10 ZYX
